Paper: PMC6788715
Gene lists read by software from the paper's tables and supplementary files (Rummagene). Names were converted to human gene symbols, whatever the organism studied; row order is not kept.

Column: pone.0223260.s007.xlsx-organized-Unnamed_0
Caption: 132 proteins with at least a two-fold difference.(XLSX)  Click here for additional data file
Genes (130): ACLY, ACTL6A, ACTR2, ADK, ADPGK, AFG3L2, AFP, ALDH18A1, ANKRD13A, ANXA2, ANXA4, ARHGAP25, ARMC6, ATXN10, BAX, CAPN1, CAPRIN1, CASP3, CBX1, CCDC12, CCDC43, CCDC47, CD37, CD40, CD81, CKAP4, COPB1, COPG1, COPS2, COX6B1, CPSF6, CSNK2B, CYB5R2, CYCS, DDOST, DHFR, DRG1, EBP, EEF1D, EIF3E, EIF4B, EMC2, ENO2, ETFA, EVL, FUNDC2, GCDH, GLB1, GLMN, GMFG, GSTO1, H2BC12L, HDGF, HEXB, HMGB2, HMGCS1, HSPA4, ICAM3, IDE, ISG20, LANCL1, LIN7C, LMAN2, MAP2K2, MCM6, MTX1, NAMPT, NAP1L1, NAPA, NCLN, NDRG3, NDUFS4, NUDT1, OSBPL8, PDCD4, PDS5A, PDXDC1, PHPT1, PIK3R1, PIP4K2A, PMPCB, PPIB, PPIH, PPIL1, PPP5C, PPT1, PRKDC, PRMT1, PSAP, PSMB7, PSMC3, PSMD12, PSMG4, RAB11A, RAB3GAP2, RAB5A, RFC3, RGS10, RHOU, RPL23, RPS12, RPSA, RRM2, RTRAF, SACM1L, SCRN1, SEPTIN9, SF3B2, SGTA, SLC1A5, SNRPA1, SNRPD1, SNRPF, SSR3, STX4, SUB1, SUCLA2, TIMM44, TMED5, TMSB10, TPD52L2, TPP1, TWF2, UBE2K, UBE2M, UBL4A, UFL1, UQCRB, USP11, WARS1
